Source: Rummagene, which extracts columns of genes from supplementary tables. Genes are given as human symbols even where the study used another organism, and not in the table's order.

Genes (8): HSPA6, HINT1, ENO1, CENPF, AIFM1, RGN, PRDX3, ACY1
Column: Data_Sheet_1.DOCX-1-Protein; Data_Sheet_1.DOCX-2-aAb
Caption: with S4, were applied. The clinical characteristics of 227 CHB participants are shown in **Supplementary Table 1**  Click here for additional data file

Paper: PMC8764302
